Source: Rummagene, which extracts columns of genes from supplementary tables. Genes are given as human symbols even where the study used another organism, and not in the table's order.

Genes (264): A2M AARS1 ABCE1 ABHD14B ACADVL ACAT1 ACAT2 ACLY ACTG1 ACYP2 ADH5 AGMAT AK1 ALDH2 ALDH9A1 ALDOA ANPEP ANXA11 ANXA2 ANXA5 AP1G1 AP3D1 ARCN1 ASS1 ATP1A1 ATP5F1B BDH2 BPNT1 BSDC1 C3 CALR CALU CANX CAP1 CAT CBR1 CD2AP CD63 CDC42 CELA1 CFL1 CHIA CKAP4 CLIC1 CLPS CNPY2 COL6A3 COPB1 CPA1 CPB1 CRYZ CSTB CSTF1 CTBP1 CTNND1 CTSB DARS1 DBT DDX1 DDX17 DECR1 DHRS4 DHX15 DLD DNAJA1 DNAJA2 DPYSL2 DUSP13B ECI1 EEF2 EIF1 EIF4G1 EIF5A ERP27 ETFA ETFB FAM120A FASN FDPS FKBP2 FKBP5 FUBP1 GAMT GAPDH GBA3 GFPT1 GLUD1 GMPPB GNB2 GOPC GOT1 GP2 GSN H1-3 H2AZ1 HADH HAGH HIBADH HMGN1 HNRNPF HNRNPK HNRNPM HP HPX HSP90AA1 HSP90AB1 HSP90B1 HSPA4 HSPA5 HSPA8 HYOU1 IAH1 ICMT IDE IDH1 IDI1 IMPA1 IPO5 IQGAP1 ITGB1 KRT18 KYAT3 LAP3 LCP1 LDHA LDHB LTA4H LTC4S MANF MARCKS MATR3 MDH1 METAP2 MLXIP MMUT MTDH MYH9 NAP1L4 NASP NBEA NDUFC2 NFIC NME2 NPEPPS NUCB2 NUDT3 OLA1 OXSM P4HB PA2G4 PABPC4 PARK7 PCBP2 PCK2 PCNA PDCD4 PDIA2 PEBP1 PGK1 PGM1 PGM2 PICALM PPA1 PPIA PPIB PPIF PPP3CA PPP3R1 PRDX4 PRDX5 PRKAR2A PRPF8 PSMA7 PSMB10 PSMB5 PSMC2 PSMD12 PSMD2 PSME1 PTBP1 PTGR2 PTMA PTMS QARS1 RAB2A RBKS RBMX RCC1 REXO2 RPL12 RPL15 RPL18A RPL23A RPL27A RPL29 RPL3 RPL31 RPL5 RPL6 RPL7 RPLP0 RPN2 RPS11 RPS18 RPS19 RPS3 RPS3A RPS4X RPS8 RPS9 RRBP1 RTCB SAMD8 SARS1 SBDS SCFD1 SCN2A SEC24D SEC31A SEC61A2 SEC62 SELENOM SEPTIN7 SERBP1 SET SF3B1 SH3GLB2 SND1 SOD1 SPINK1 SPTAN1 SRP19 SRPRB SRSF3 STIP1 STMN1 SYNCRIP TAGLN2 TALDO1 TARS1 TCEA1 TCP1 TFG THUMPD1 THYN1 TMED9 TMEM214 TMEM91 TMSB10 TMSB4X TPD52L2 TPM2 TUBB4B TXNL1 TXNRD1 UBA1 UBE2L3 UGGT1 USP5 VCL XPO1 YWHAG ZC3H18 ZRANB2
Column: 12864_2025_12507_MOESM1_ESM.xlsx-Table_1-Unnamed_2

Genes (6): AGMAT EEF2 GP2 LDHB OLA1 PCBP2
Column: 12864_2025_12507_MOESM1_ESM.xlsx-Table_2-Unnamed_2

Genes (16): AARS1 ANXA11 AP3D1 BDH2 CBR1 CHIA FASN GAPDH GNB2 HYOU1 IDI1 OXSM PRDX5 RPL5 TXNRD1 UBA1
Column: 12864_2025_12507_MOESM1_ESM.xlsx-Table_3-Unnamed_2

Genes (7): BSDC1 CBR1 GP2 IDI1 RPL23A SERBP1 TPD52L2
Column: 12864_2025_12507_MOESM1_ESM.xlsx-Table_4-Unnamed_1

Genes (11): ANXA11 BDH2 CBR1 FASN GAPDH GNB2 HYOU1 OXSM PRDX5 RPL5 TXNRD1
Column: 12864_2025_12507_MOESM1_ESM.xlsx-Table_11-Unnamed_4

Paper: PMC12870336
